Paper: PMC10244446
Gene lists read by software from the paper's tables and supplementary files (Rummagene). Names were converted to human gene symbols, whatever the organism studied; row order is not kept.

Column: 41597_2023_Article_2209.nxml--Unnamed_2
Genes (19): EMCN, SLC4A1, CRYAB, CD79A, CD3D, CD68, COL12A1, PDGFRB, CALB1, ACTA2, PLK2, SLC12A3, AQP2, SLC12A1, MIOX, CCN2, NKG7, CLDN10, SLC26A4

Column: 41597_2023_Article_2209.nxml--Unnamed_3
Genes (28): SLC12A1, CALB1, ENG, AQP2, FOXI1, UMOD, FCER1A, EMCN, NPHS2, PLK3, CLDN4, IL7R, CFH, COL6A2, TAGLN, ITGA8, SLC8A1, NKG7, MS4A1, GZMA, PDGFRB, CD68, AQP3, GPX3, MIOX, KNG1, INSRR, VCAM1

Column: 41597_2023_Article_2209.nxml--Unnamed_4
Genes (25): GZMA, DMRT2, FXYD4, CCN2, KDR, KNG1, GNLY, ATP6V1G3, S100A8, CLEC10A, AQP3, WT1, FOXI1, UMOD, ALDOB, CLDN4, ENG, CUBN, CALB1, PLAT, CAV1, PODXL, ITGA8, CD34, EMCN

Column: 41597_2023_Article_2209.nxml--Unnamed_5
Genes (18): ATP6V1G3, VCAM1, VEGFC, EHD3, ENG, CLDN10, GNLY, PLVAP, APOE, FXYD4, FOXI1, CRYAB, CUBN, ALDOB, CCN2, PLAT, PDGFRB, S100A9

Column: 41597_2023_Article_2209.nxml--Unnamed_6
Genes (6): CD34, CCN2, COL12A1, PLVAP, FCN1, APOE
